Paper: PMC10860326
Source: Rummagene, which extracts columns of genes from supplementary tables. Genes are given as human symbols even where the study used another organism, and not in the table's order.

Column: 13046_2024_2970_MOESM1_ESM.docx-5-Plasma_membrane
Genes (17): NEUROG2 EREG GAL MAFA CLPSL1 DLK1 NKX2-2 PRKD1 GPRC5B ARTN POU6F2 NRCAM SMIM36 LBX1 IVL LGALSL PLAT

Column: 13046_2024_2970_MOESM1_ESM.docx-5-Plasma_membrane_Endoplasmic_reticulum
Genes (15): S100A7A KRTAP10-2 RCN1 NRK PDCL UBE2D2 FBXW9 RGMA SPCS1 WDR81 KRT34 CCDC166 ERVV-1 HS3ST2 SPRR2F

Column: 13046_2024_2970_MOESM1_ESM.docx-6-SYMBOL
Genes (12): LOX IBSP ERCC2 ZBTB40 KLF10 PTHLH ASPN ANKH PHOSPHO1 LTBP3 BMP2 SNX10

Column: 13046_2024_2970_MOESM1_ESM.docx-6-SYMBOL_1
Genes (12): PTN LEP COMP EIF2AK3 FGFR3 HIF1A PKDCC RSPO2 PTH1R TUFT1 SOX9 COL1A2

Column: 13046_2024_2970_MOESM1_ESM.docx-6-SYMBOL_2
Genes (10): FGFR2 SLC24A3 IFT80 FGR ALOX15 PRICKLE1 PTH BGLAP FBXL15 GPC3

Column: 13046_2024_2970_MOESM1_ESM.docx-7-SYMBOL
Genes (14): EXT1 HOXA11 RIPPLY2 GHR FGF18 LRP5 FGF4 ATF2 MEGF8 SFRP4 RARG GLI3 SMPD3 MSX2

Column: 13046_2024_2970_MOESM1_ESM.docx-7-SYMBOL_1
Genes (14): FOXC1 TSKU NPPC FOXN3 CER1 SOX9 MMP13 TMEM107 AXIN2 IFITM5 ATG9A ACP5 TMEM119 MATN1

Column: 13046_2024_2970_MOESM1_ESM.docx-7-SYMBOL_2
Genes (13): CITED2 LTF CDX1 ALPL OSR2 HAS2 STC1 IHH ANXA6 SERPINH1 FGFR2 PEX7 NEUROG1
